Source: Rummagene, which extracts columns of genes from supplementary tables. Genes are given as human symbols even where the study used another organism, and not in the table's order.

Genes (6): CD1A, CD1C, GPR17, PITX2, RGS2, RGS4
Column: v1.xml-Table_1-Family

Paper: PMC3288798
